Paper: PMC6281871
Source: Rummagene, which extracts columns of genes from supplementary tables. Genes are given as human symbols even where the study used another organism, and not in the table's order.

Column: nihms965180.nxml--Gene
Caption: semi-quantitative metric developed in the context of the Clinical Sequencing Exploratory Research program (See **Table 1**)  GeneScreen Conditions and GenesAPCBRCA1, BRCA2MLH1, MSH2, MSH6, PMS2RETMUTYHFBN1KCNQ1, KCNH2, SCN5ALDLRSERPINA1HFERYR1
Genes (8): FBN1, HFE, APC, LDLR, RYR1, RET, SERPINA1, MUTYH
